Source: Rummagene, which extracts columns of genes from supplementary tables. Genes are given as human symbols even where the study used another organism, and not in the table's order.

Genes (14): AMBRA1, ATG101, ATG13, ATG14, ATG4B, DENND3, ENO1, FBP1, FUNDC1, HK1, PFKM, PIK3C3, RB1CC1, ULK1
Column: ebc-61-ebc20170021.nxml--Protein
Caption: significance of these to autophagy induction is still not clear in many cases (see **Table 1**)  Published list of ULK1 substratesULK1ATG13FIP200ATG101ATG9BECLIN-1AMBRA1ATG4BFUNDC1VPS34ATG14LDENND3HK1ENO1PFK1FBP1RaptorSec23ACdc37Smrc8p62/SQSTM1Sting

Paper: PMC5869855
